Source: Rummagene, which extracts columns of genes from supplementary tables. Genes are given as human symbols even where the study used another organism, and not in the table's order.

Genes (130): ABCC5, ABHD5, ACTN4, ALCAM, ANXA2, AQP3, ASF1B, ASS1, ATP1A2, ATP2A3, BARD1, BHLHE40, BHMT, CAPN1, CAPRIN1, CAV1, CCNA1, CCNB1, CCNB2, CCNE2, CCNG2, CDC45, CDC6, CDK2, CHAF1A, CKAP5, CLDN4, CSTF3, CTDSP2, CYP26B1, DCLRE1A, DUT, EAF2, ECHDC2, EGR1, EIF4G2, ELF3, EME1, ETV5, FANCI, FBXW11, FIGNL1, FKBP10, FN1, FOXA1, G2E3, GALC, GDPD1, GINS2, GPD1L, H3C11, HAUS6, HES1, IDS, IRAG2, ITGA6, ITPKC, IVNS1ABP, JUN, JUP, KIF20A, KIF2C, LARP6, LIG1, LMCD1, LMNB1, LNPK, LRRC40, MCM3, MCM5, MCM6, MED13, MED26, MKNK2, MMP16, MSH2, MTMR1, NAA15, NASP, NFE2L2, NOL9, NQO1, NRCAM, NUP35, OLFM1, PASK, PCNA, PLK2, PPL, PPP1R7, PPP2R1B, PRC1, PUS1, RASGRP1, RDH10, RNASEH2B, RRBP1, RRM1, RRM2, RXRB, SALL4, SEPHS1, SERPINA1, SESN1, SIAH1, SLBP, SLC16A3, SLC40A1, SOX2, SS18, ST3GAL5, ST6GAL1, SYNPO2L, TACC3, TFAP2B, TIPIN, TMPRSS4, TOP1, TOP2A, TTF1, TUBA4A, TWNK, UBE2T, UCP2, UHRF1, UNG, USP42, XRCC1, ZNF184, ZRANB1
Column: 1755-8794-4-41-S14.XLS-Sheet1-Unnamed_2
Caption: to estrogen in one or more human cancer cell lines (Figure 4; Additional File **14**)  Additional file 14Conserved E2 responsive genes between zebrafish and human cell lines. 139 Conserved Estrogen Responsive Genes between Zebrafish and Human Cancer Cell Lines with or without ER binding sites  Click here for file

Genes (432): ABCA12, ABCC5, ABHD5, ABRAXAS1, ACCS, ACP5, ACSS1, ACTN3, ACTN4, ADAM9, ADNP, AJUBA, ALCAM, ANAPC10, ANKMY2, ANXA1, ANXA2, APEX1, APEX2, AQP3, ARG1, ARHGEF5, ASCC1, ASF1B, ASPM, ASS1, ASZ1, ATAD5, ATP1A2, ATP1B1, ATP1B3, ATP2A3, ATXN7L2, B4GALNT1, BARD1, BHLHE40, BHMT, BLM, BOK, C1R, C3, CA7, CACNG1, CAD, CAMSAP1, CAPN1, CAPN2, CAPRIN1, CAPRIN2, CAV1, CBX2, CBX4, CCNA1, CCNB1, CCNB2, CCNE2, CCNG2, CD82, CDC14B, CDC25B, CDC45, CDC6, CDC7, CDK2, CELA1, CELA2A, CFB, CFI, CHAF1A, CHIT1, CHRNG, CIMAP1A, CKAP5, CLDN3, CLDN4, CLDN6, CLPX, COQ10A, CPA1, CPD, CPEB1, CPN1, CPNE5, CPT1B, CRYBA1, CRYGS, CSTF1, CSTF3, CTDSP2, CTRB1, CTSB, CUZD1, CYP11A1, CYP26B1, DAB1, DAXX, DCDC2, DCLRE1A, DDX18, DDX19B, DENND4C, DENND6A, DEPDC7, DHODH, DHRS7, DNAH11, DNAJB4, DTL, DTYMK, DUT, E2F4, EAF2, ECHDC2, ECT2, EEF1A2, EFCAB7, EGLN3, EGR1, EIF4E, EIF4G2, ELAC1, ELF3, EME1, EOMES, EPB41L5, ERRFI1, ESR1, ETV5, EVPL, EXD2, EXOSC2, FAM171A1, FAM20A, FANCI, FBXW11, FGB, FIGNL1, FKBP10, FKBP6, FLOT2, FN1, FOSL2, FOXA1, FUT9, G2E3, GALC, GALK2, GCAT, GDPD1, GFUS, GINS2, GJC1, GMCL1, GPD1L, GPT, GPX4, GRHL3, GTF2A1, GYG1, H3C11, HAUS6, HDAC1, HELLS, HES1, HMMR, HSD3B7, HYOU1, IDS, ING1, ING4, INTS12, INTS3, INTS5, IRAG2, IRF2, ITGA5, ITGA6, ITM2C, ITPKC, ITPRIP, IVNS1ABP, JUN, JUP, KATNA1, KDM8, KIF18A, KIF20A, KIF23, KIF2C, KLHL18, KMT5A, KRT84, LARP6, LCP1, LCT, LDLRAP1, LETM2, LIG1, LIPG, LIPT1, LMAN1, LMCD1, LMNB1, LNPK, LPCAT4, LRP1B, LRRC40, MAZ, MCM3, MCM5, MCM6, MED13, MED26, MED7, METTL6, MFSD2A, MGAT5, MKNK2, MMP16, MMP9, MOS, MRPL16, MSH2, MST1, MTMR1, MYL2, MYL3, MYL4, MYL7, MYLIP, NAA15, NASP, NDUFAF6, NECTIN3, NEK2, NFE2L2, NIN, NMRK2, NOL9, NOS2, NOTCH2, NOVA1, NQO1, NR2F2, NRCAM, NRXN2, NUDT9, NUP35, OLFM1, ORC3, ORC5, OTX1, PAH, PAPOLG, PAQR3, PASK, PAX1, PAXIP1, PCNA, PDIA4, PDIK1L, PGA5, PHEX, PHF12, PHF6, PIAS4, PIGA, PKD1L3, PLAGL2, PLK2, POGZ, POLB, POU2AF1, PPIL1, PPL, PPP1R13B, PPP1R3B, PPP1R7, PPP2R1B, PPP4C, PPT2, PRC1, PRKAG1, PRMT6, PTCD2, PTGDR2, PTGIS, PTPN4, PUS1, PUS3, PZP, QDPR, RAB15, RAP2B, RASA1, RASGRP1, RBM4, RBM8A, RBPMS2, RCC1, RCHY1, RDH10, REEP2, REPS1, RHEB, RIPOR2, RNASEH2B, ROGDI, RPP30, RRBP1, RRM1, RRM2, RTKN2, RTN1, RXRB, RYBP, SAAL1, SAE1, SALL4, SASS6, SDF2L1, SEC61A2, SEMA4D, SEPHS1, SERPINA1, SERPINC1, SERPINE2, SESN1, SETD4, SETD5, SHD, SIAH1, SLBP, SLC16A3, SLC22A2, SLC22A23, SLC25A1, SLC2A9, SLC35F2, SLC37A4, SLC38A4, SLC40A1, SLC43A1, SLC5A8, SLCO2B1, SMAD5, SMARCAD1, SMPD4, SNX3, SOCS3, SOCS6, SORT1, SOX11, SOX2, SPDYA, SPIN1, SPSB1, SS18, SSUH2, ST3GAL2, ST3GAL5, ST6GAL1, ST6GALNAC1, STAR, STARD8, STEAP4, STIP1, SUV39H2, SYNPO2L, SYNRG, SYT13, TACC3, TATDN2, TBCB, TBCC, TBXT, TDRD5, TDRD6, TECTA, TFAP2A, TFAP2B, THOC7, THOP1, TIPIN, TLE1, TMEM144, TMPRSS4, TMPRSS9, TOMM34, TONSL, TOP1, TOP2A, TPH1, TPI1, TPM2, TPR, TRAIP, TRIM71, TTBK1, TTF1, TTK, TTLL4, TTN, TUBA4A, TWNK, TXLNG, TXNL4A, TXNRD3, U2SURP, UBE2S, UBE2T, UBN1, UCHL3, UCP2, UHRF1, UNC45B, UNG, USP42, WEE2, WHR1, XPA, XRCC1, YIF1B, ZAR1, ZBTB22, ZMYM4, ZNF184, ZNF214, ZNF260, ZNF347, ZNF665, ZRANB1
Column: 1755-8794-4-41-S9.XLS-additional_9-Unnamed_2
Caption: clones (NIH Zebrafish Gene Collection, full-length sequenced clones without any known function). Of the 10**9**  Additional file 9Human homolog of E2 responsive zebrafish genes. Zebrafish E2 responsive genes were mapped to homologene data base and identified human homologs are presented in this file  Click here for file

Genes (1426): AACS, ABCB6, ABCC1, ABCC3, ABHD12, ABHD2, ABHD4, ABLIM2, ABLIM3, ACAA2, ACACA, ACAP1, ACAT2, ACHE, ACKR3, ACOT13, ACOX3, ACSBG2, ACTR5, ADAT1, ADCY1, ADCY3, ADCY5, ADGRG1, ADM, ADORA1, ADORA2A, ADRA2C, ADSL, AFAP1L2, AGO1, AGR2, AGR3, AKIRIN2, AKT2, ALAD, ALDH1A3, ALDH3B1, ALDH3B2, ALDH4A1, ALDH6A1, ALDOB, ALG10, ALG14, AMACR, AMD1, AMFR, AMMECR1, ANGPTL4, ANK1, ANKH, ANKMY1, ANKRD37, ANKS6, ANLN, ANP32E, APBB2, APCDD1, APOBEC3B, APOD, APTX, AQP3, AREG, ARF6, ARHGAP12, ARHGAP19, ARID5B, ARIH1, ARL3, ARL4C, ARMCX1, ARSD, ASCL1, ASH2L, ASRGL1, ASS1, ATAD2, ATF3, ATG12, ATN1, ATP1A1, ATP2A3, ATP5IF1, ATP6V1A, ATP6V1C2, ATP6V1G2, ATRNL1, AUNIP, AURKA, B3GALNT1, B3GNT3, B3GNT7, BAG1, BAK1, BAMBI, BASP1, BAZ2A, BBS4, BBS9, BCAS1, BCL2L1, BDH2, BEX4, BFSP2, BHLHE40, BICRA, BIK, BIRC5, BLVRA, BMF, BMP7, BPGM, BPIFB1, BRAP, BRCA1, BRI3BP, BSCL2, BST2, BTBD10, BTD, BTG1, BTG2, BTN2A2, BUB1, BUB1B, C12orf43, C12orf60, C17orf58, C1QBP, C20orf141, C6orf120, C6orf141, C8orf74, C9orf40, CA12, CA2, CA8, CACFD1, CACNA1B, CACNB3, CALCR, CALHM2, CALHM3, CALML5, CAMK1D, CAMK2N1, CAPN13, CAPN5, CAPNS1, CARD11, CARD8, CASP2, CASP9, CAST, CAV1, CBLL1, CBLN4, CBR3, CBX5, CCBE1, CCDC117, CCDC74B, CCDC8, CCDC83, CCM2L, CCN2, CCN5, CCNA2, CCNB1, CCNB2, CCNG2, CCR10, CCT5, CD2, CD2BP2, CD44, CD74, CDC25A, CDC25C, CDC45, CDC6, CDCA2, CDCA3, CDCA4, CDCA5, CDCA7, CDCA8, CDH11, CDH26, CDK2, CDK3, CDK5R2, CDK5RAP2, CDKN1A, CDKN2B, CDKN2C, CDKN3, CDR2L, CDV3, CDYL2, CEACAM5, CELSR2, CENPA, CENPH, CENPI, CENPL, CENPN, CENPU, CENPW, CEP170B, CEP43, CEP85, CERS2, CFAP20, CFAP206, CFAP68, CFL2, CFLAR, CGREF1, CHAC2, CHAF1A, CHAF1B, CHD6, CHD9, CHEK1, CHEK2, CHERP, CHMP4C, CHPT1, CHRNA5, CHST6, CILP2, CINP, CISH, CIT, CKLF, CKS1B, CKS2, CLCF1, CLDN4, CLDN9, CLIC3, CLN8, CLSTN2, CMBL, CNNM2, CNOT1, CNOT8, CNP, COA1, COCH, COL21A1, COL4A5, COL5A1, COMMD2, COMT, COPG2, COQ3, CORO1C, CORO2A, COX15, COXFA4L3, CPOX, CRABP2, CREB3L2, CRIP1, CRISPLD2, CRK, CRLS1, CRY2, CST6, CSTA, CSTF2, CTNND2, CTPS1, CTSA, CTSC, CTSD, CTSE, CTSH, CUEDC1, CXCL12, CXCL16, CYB561D1, CYB5B, CYB5R1, CYP1A1, CYP1A2, CYP24A1, CYP27B1, CYP2B6, CYP51A1, DACH1, DACT3, DARS2, DBN1, DCAF1, DCLK1, DCLRE1B, DDR1, DEGS2, DENND11, DENND1A, DENND1C, DENND4B, DEPTOR, DERA, DGKA, DGKD, DHFR, DHPS, DHRS2, DHRS3, DHTKD1, DHX38, DIP2B, DIP2C, DIPK2B, DISP1, DKC1, DLAT, DLX2, DLX3, DMAC2L, DNAAF1, DNAH3, DNAJC1, DNAJC12, DNAJC18, DNAJC19, DNAJC9, DOCK5, DRAM1, DRD4, DSCAM, DSCC1, DSN1, DTL, DTX4, DUSP8, DUSP9, DUT, E2F6, EBPL, ECH1, ECHDC2, ECHDC3, ECI2, EDN1, EEF1E1, EFEMP1, EFHD1, EFNA1, EFNB2, EGFR, EGR1, EGR3, EIF2B3, EIF2S1, ELAPOR1, ELF3, ELF5, ELOVL2, ELP1, ELP2, EME1, EMG1, EMILIN2, EMP2, EN2, ENC1, ENTPD3, EPAS1, EPB41L2, EPHA4, EPN2, EPN3, EPPK1, EPS15L1, EPS8L2, ERBB2, ERBB3, ERCC8, ERGIC1, ESR1, ESS2, EWSR1, EXO1, EXOSC2, EZH2, FAABTP, FABP5, FADS1, FAM107B, FAM110B, FAM20C, FAM216A, FAM50B, FAM53B, FAM89B, FANCD2, FANCI, FBLIM1, FBXO10, FBXO5, FBXO9, FCHO2, FDFT1, FECH, FEN1, FGD3, FGF18, FGFR1OP2, FGFR2, FH, FHIP2B, FHL1, FHL2, FJX1, FKBP4, FKBP5, FLNA, FNBP4, FOS, FOSL2, FOXC1, FOXN1, FOXN3, FOXO3, FOXP1, FSTL3, FUCA2, FURIN, FZD2, FZD5, FZD8, GAB2, GABARAPL1, GABBR2, GAL, GALNT10, GALNT12, GALNT14, GALNT18, GART, GASK1B, GCC2, GCFC2, GCSH, GDF15, GDPD3, GDPD5, GEMIN6, GFRA1, GINS1, GINS2, GINS3, GLA, GLIS2, GLOD4, GLS, GLT8D1, GLYAT, GMNN, GNA12, GNLY, GNPAT, GOLGA8A, GOLM1, GOLT1A, GPATCH2, GPATCH4, GPC1, GPD1, GPER1, GPHN, GPR107, GPR135, GPR19, GPR68, GPR87, GPRASP2, GRAMD1A, GREB1, GRHL1, GRHL3, GRN, GRTP1, GSN, GSTM1, GSTM2, GSTM3, GSTM4, GSTT1, GSTZ1, GTSE1, GULP1, GUSB, H1-0, H1-6, H2AC6, H2AJ, H2AZ1, H2AZ2, H3-3B, H4C1, H4C6, H6PD, HADH, HASPIN, HAUS5, HAUS8, HBA1, HCAR3, HCK, HDAC7, HECW1, HES1, HEXIM1, HEY1, HEY2, HFE, HIC2, HILPDA, HINT1, HIP1R, HIVEP3, HLA-C, HLA-DQB1, HLA-DRB1, HLA-E, HMCN2, HMGB2, HMGCL, HMGCLL1, HNRNPAB, HNRNPH3, HNRNPM, HOXC13, HS3ST1, HS3ST3A1, HS3ST3B1, HSF2, HSPA12A, HSPA2, HSPA8, HSPB8, ID1, ID3, IER2, IER5, IER5L, IFI27, IFIT1, IFT20, IGF1R, IGFBP3, IGFBP4, IGFBP6, IGSF1, IL10RB, IL17RB, IL1R1, IL32, IL4R, ILF2, ILF3, ILRUN, IMMP1L, INAVA, INCENP, INPP5J, INTS7, IRAG2, IRF1, IRF7, IRF9, IRS2, ISG15, ISG20, ISOC1, ITFG1, ITGA3, ITGA7, ITGB6, ITPRID2, IZUMO2, JDP2, JMY, JPH3, JUNB, JUND, JUP, KALRN, KAT6B, KCNF1, KCNJ5, KCNJ8, KCNK1, KCNK15, KCNK5, KCNK6, KCTD1, KCTD18, KDM6B, KIAA0513, KIF20A, KIF23, KIF26A, KIF2C, KIF4A, KIFC2, KLB, KLC4, KLF4, KLHL13, KLHL7, KLK10, KLK11, KLK6, KLK8, KNSTRN, KNTC1, KPNA2, KPNA6, KRT7, KRT80, KRT81, KRT86, L1CAM, LAMB2, LARGE1, LARP6, LCE3D, LDHA, LDLRAD4, LEMD1, LETM1, LFNG, LGALS3BP, LGI2, LHFPL2, LIMA1, LIMD2, LITAF, LMBR1, LMBR1L, LMCD1, LMNB1, LNX1, LOXL2, LPIN2, LRATD1, LRP10, LRP5, LRP8, LRR1, LRRC41, LRRFIP2, LST1, LTAP1, LTBP3, LTBR, LXN, LYN, LYPD1, LYSMD4, MAD2L1, MAF, MAFB, MAFG, MAFK, MALL, MANEAL, MAOA, MAP2K3, MAP2K6, MAP3K1, MAP3K13, MAP3K14, MAPK8IP3, MAPKAP1, MAPKAPK2, MAPT, MARCHF10, MARCKS, MAX, MBD2, MBOAT1, MBP, MCAM, MCEE, MCF2L, MCM10, MCM2, MCM3, MCM4, MCM6, MCM7, MCUB, ME1, MED13L, MED30, MEFV, MEIS1, MELK, METTL13, METTL21A, METTL3, MGLL, MGP, MGST1, MICAL2, MID1IP1, MIDN, MIMS2, MLH1, MLKL, MLLT10, MMAB, MND1, MOCOS, MOCS1, MORN2, MOSPD3, MPC2, MPPE1, MRC2, MREG, MRPL18, MRPL22, MRPL35, MRPL40, MRPS17, MRTFA, MRTO4, MSH5, MSH6, MSMB, MSX2, MT1E, MT1G, MT1H, MT1M, MT1X, MT2A, MTCL2, MTCP1, MTFR2, MTHFD1, MTHFD2L, MTO1, MTRF1L, MUC20, MVP, MXD1, MXD4, MYB, MYBL1, MYH14, MYH9, MYL6, MYO10, MYO19, MYO1B, MYO1G, N4BP3, NARS2, NASP, NAT10, NBPF1, NBPF4, NCAPD2, NCAPD3, NCAPG, NCAPG2, NCAPH, NCDN, NCF2, NCOR1, NDC1, NDE1, NDRG1, NDRG4, NDUFC2, NDUFS1, NECAP1, NECTIN4, NEDD4L, NEK9, NELL2, NFKBIA, NFKBIZ, NHSL3, NIBAN2, NIPAL2, NLN, NLRP12, NLRP3, NME1, NMU, NOL6, NOL9, NOLC1, NOP16, NOP53, NOTCH3, NPY1R, NQO1, NQO2, NRF1, NSD2, NT5C2, NTAN1, NTAQ1, NTN1, NTN4, NUAK1, NUDCD2, NUDT21, NUP133, NUP188, NUP205, NUP88, NUSAP1, OAS1, OGDH, OGFOD1, OGG1, OIP5, OLFM1, OMG, OR1J2, OR7C2, ORAI3, ORC1, ORC6, ORMDL3, OSBPL10, OVOL2, OXNAD1, P2RX2, P2RY2, PA2G4, PACS1, PACSIN1, PAICS, PAK1, PAPSS2, PAQR8, PARG, PARP12, PARP2, PARP9, PATE2, PBK, PBXIP1, PCBD2, PCDH10, PCDH7, PCDHB2, PCNA, PCNT, PCP4, PCSK2, PCSK6, PDCD2L, PDCD4, PDE4DIP, PDE6D, PDGFRL, PDK3, PDLIM1, PDSS1, PDZK1, PFKFB3, PGAP6, PGK1, PGLS, PGM2L1, PGM5, PGPEP1, PGR, PHF1, PHF19, PHF20, PHLDB1, PHLDB2, PIEZO1, PIGZ, PIK3C2B, PIK3CD, PIK3R3, PIMREG, PINK1, PKD1L2, PKIB, PKNOX1, PKP1, PLA2G10, PLAAT3, PLAC1, PLAC8, PLAGL1, PLAU, PLEC, PLLP, PLPP2, PLPPR5, PLSCR3, PLXNA1, PLXNB2, PMAIP1, PMEL, PMEPA1, PMP22, PNKD, PNPLA6, POC1B, POLA2, POLD3, POLE2, POLE3, POLH, POLR1A, POLR1E, POLR2D, POP4, PPA2, PPAN, PPFIBP2, PPIA, PPIF, PPIH, PPL, PPM1F, PPM1K, PPP1R15A, PPP1R3C, PPP1R3D, PPP2R1B, PPP2R5B, PRAMEF12, PRC1, PRCP, PRDX4, PREX1, PRICKLE2, PRIM1, PRIM2, PRKCB, PRKCD, PRKCH, PRMT2IP, PRNP, PROCA1, PROCR, PROM2, PRPF38A, PRR5, PRRC2C, PRSS22, PRSS23, PRSS8, PRUNE1, PSAP, PSCA, PSG9, PSMB9, PSPH, PTK6, PTTG1, PUS1, PXDC1, PXK, PXN, PYROXD2, QPRT, QTMAN, RAB11FIP5, RAB20, RAB24, RAB26, RAB27A, RAB2B, RAB30, RAB31, RAB37, RAB40C, RABEPK, RACGAP1, RAD1, RAD51, RAD51AP1, RAD54L, RAMP3, RAN, RANBP1, RANGRF, RAP1GAP, RAP1GAP2, RAPGEFL1, RARA, RASA3, RASA4, RASD1, RASEF, RASSF4, RBFOX1, RBM24, RBP7, RBPMS, RCAN1, RCL1, RDH10, RECQL5, REG4, RELB, RERG, RET, RFC2, RFC3, RFC4, RFC5, RFFL, RFLNB, RFTN1, RFTN2, RFX5, RGS14, RGS16, RGS22, RGS3, RHBDF1, RHEX, RHNO1, RHOBTB2, RHOBTB3, RHOF, RHOU, RHPN1, RIBC2, RIGI, RILP, RIPK4, RIPOR1, RLN2, RMI2, RMND5A, RNASE4, RND3, RNF141, RNF144B, RNF20, RNF32, RNF43, RNFT2, RPA3, RPL39L, RPRM, RPS6KL1, RPUSD4, RRM1, RRM2, RRP1B, RRP9, RTL8C, RUBCNL, RUVBL1, RXRB, RYK, S100A11, S100A16, S100A2, S100A6, S100P, S100PBP, S1PR3, SACK1D, SALL4, SAP30, SAT1, SAT2, SAYSD1, SBK1, SCARA3, SCD, SCN1B, SCNN1A, SCUBE3, SDC1, SDK2, SEC14L2, SEC23B, SELENBP1, SELENOM, SELL, SEMA3F, SEMA4B, SEMA5B, SERHL2, SERPINA1, SERPINB1, SERPINE1, SERTAD4, SEZ6L2, SF3B3, SFR1, SFTPC, SFXN2, SFXN4, SGK1, SGK3, SGSM2, SH2D3A, SH2D4A, SH3BP4, SHB, SHH, SHISA5, SHMT1, SHROOM1, SIAH2, SIGLEC15, SIGLEC6, SIN3A, SKA1, SKA3, SKIL, SKP2, SLC12A7, SLC15A3, SLC16A1, SLC16A5, SLC19A1, SLC1A4, SLC1A6, SLC22A4, SLC22A5, SLC22A7, SLC24A3, SLC25A15, SLC25A18, SLC25A24, SLC25A37, SLC25A4, SLC26A11, SLC26A2, SLC29A1, SLC29A3, SLC2A6, SLC2A9, SLC31A2, SLC35C1, SLC35D1, SLC35D4, SLC35E1, SLC39A14, SLC39A6, SLC39A8, SLC5A6, SLC6A8, SLC7A1, SLC7A2, SLC7A5, SLC7A7, SLC9A1, SMAD3, SMPD1, SMPDL3B, SMTNL2, SNAI2, SNAP23, SNRPA1, SNRPE, SNRPF, SNX24, SNX30, SOCS1, SORD, SOWAHC, SOX12, SOX2, SOX3, SOX4, SOX9, SP1, SP110, SPA17, SPAG4, SPAG5, SPATA12, SPC25, SPIRE2, SPRR3, SQSTM1, SRCAP, SRGAP2, SRL, SRR, SRSF2, SS18, SSH3, ST3GAL1, ST3GAL4, ST3GAL5, ST8SIA4, STAMBP, STAP2, STAT2, STC2, STIL, STK10, STMN1, STS, STT3A, SULF1, SULF2, SUOX, SUSD4, SYNDIG1, SYNE2, SYNPO, SYTL2, SYTL4, SYTL5, TACC3, TACSTD2, TAF1C, TAF4B, TAF5, TAF6L, TAGAP, TAGLN, TAP1, TAX1BP3, TBC1D10A, TBC1D2, TBC1D22A, TBL1Y, TCEA2, TCF19, TCF7L1, TCF7L2, TCHP, TCOF1, TCTA, TENT5C, TFAP2C, TFDP1, TFF1, TFF3, TFPI2, TGFA, TGFB2, TGFBI, TGM2, TH, THBS1, THEM4, THRAP3, TICRR, TIFA, TIMELESS, TIMM8A, TIMP2, TIPARP, TIPIN, TLCD3A, TLE2, TMC4, TMC5, TMCC1, TMCO4, TMED10, TMEM106A, TMEM107, TMEM11, TMEM132A, TMEM139, TMEM140, TMEM14A, TMEM14B, TMEM150A, TMEM164, TMEM177, TMEM237, TMEM45B, TMEM50B, TMEM64, TMLHE, TMPO, TMPRSS2, TMPRSS3, TMPRSS4, TNFAIP1, TNFRSF12A, TNFRSF21, TNS3, TOB1, TOM1L2, TP53INP1, TP53INP2, TPBG, TPD52L1, TPK1, TPM1, TPM3, TPX2, TRAF4, TRAFD1, TRAK1, TRAP1, TRAPPC14, TREX1, TRIM10, TRIM16, TRIM37, TRIM62, TRIM69, TRIM8, TRIP13, TRMT44, TRMT5, TROAP, TRPV4, TSC22D3, TSPAN1, TSPAN12, TSPAN13, TSPAN16, TSPAN31, TTC9, TTF2, TTI1, TTYH3, TYMS, TYRP1, UBE2F, UBE2L6, UBE2T, UBE3A, UBE3D, UCK2, UFD1, UGCG, UGT2B15, UHRF1, UNC13D, UNG, UPK1A, UPK2, UPK3A, UPK3B, UPP1, USP12, USP36, USP54, VAMP4, VAMP5, VAMP8, VASN, VAV3, VEPH1, VGLL1, VPS13B, VPS33A, VPS9D1, VXN, WBP1, WBP11, WDFY1, WDR33, WDR4, WDR76, WNT4, WRAP73, WWP2, XBP1, XPO6, XRCC6, XYLT1, YBX1, YIPF1, YPEL2, YPEL3, YPEL5, YRDC, YTHDC1, YWHAH, ZBTB11, ZBTB43, ZBTB46, ZC3HAV1, ZCCHC24, ZDHHC3, ZDHHC7, ZFP36L1, ZIC1, ZMYND15, ZMYND8, ZNF106, ZNF219, ZNF226, ZNF232, ZNF276, ZNF334, ZNF335, ZNF416, ZNF438, ZNF467, ZNF473, ZNF488, ZNF552, ZNF572, ZNF579, ZNF599, ZNF703, ZNF738, ZNF81, ZNF83, ZRANB1, ZSCAN2, ZWINT, ZYX, ZZEF1
Column: 1755-8794-4-41-S4.XLS-Sheet1-Unnamed_1
Caption: Human homolog of zebrafish estrogen-responsive genes (**4**)  Additional file 4E2 responsive genes from MCF7 cells. List of estrogen responsive genes identified in MCF7 cells by Thomsen et al (2008; unpublished) are presented in this file  Click here for file

Paper: PMC3114699 (part 2 of 2)
